Paper: PMC11782647
Gene lists read by software from the paper's tables and supplementary files (Rummagene). Names were converted to human gene symbols, whatever the organism studied; row order is not kept.

Column: 41598_2025_87895_MOESM2_ESM.xlsx-Table02-Unnamed_3
Genes (172): ABAT, ABCC3, ACSM3, ADGRF4, ADGRG1, ADPRHL1, AGTR1, AMTN, ANGPTL4, ANKRD24, AREG, ARL14EPL, ASPM, ATF3, AURKA, BEX2, BMPER, BTG1, C11orf96, C3, C7orf57, CACNA1G, CACNG6, CAVIN2, CCDC62, CCL26, CCN3, CCN5, CCNG2, CCRL2, CDA, CDC20, CDC25B, CDH3, CDS1, CGN, CHRM4, CKAP2, CLDN4, COX6B2, CPA3, CRABP2, CRYBG1, CRYBG2, CRYM, CTSS, CXCL1, CXCL2, CXCL3, CXCL8, CYP1A1, CYP24A1, DDB2, DEPDC1, DHRS2, DKK1, DUSP10, EFHD1, EFNA1, ERBB3, EVI2B, EXPH5, F2RL1, FAM107A, FAM24B, FBLN1, FLRT2, FUT1, GIPR, GNAO1, H2AC6, H2BC11, H2BC4, H2BC5, H2BC6, H3C6, H4C14, HKDC1, HMMR, ID2, IFIT1, IFNLR1, IL1RN, IL6R, ISG20, KCNJ15, KDR, KIF20A, KIF20B, KIF2C, KLC3, KLF4, KPNA2, KRT16, KRTAP1-5, KRTAP2-3, LIPH, LRRTM2, LURAP1L, MAP7D2, MEIOC, MT-ATP8, MT-ND4L, MYLIP, NDC80, NEK2, NEURL1, NEURL1B, NGFR, NR4A2, NR4A3, NRG2, OTUB2, OTX2, OVGP1, PADI1, PAK6, PAQR5, PARD6B, PGF, PIM1, PIWIL2, PMAIP1, PRDM1, PRKG2, PSCA, PSG1, PSG4, PSG5, PTGES, PTPRH, RAET1E, RASD2, RGS2, RRAD, SBSN, SECTM1, SERPINB2, SESN3, SGO2, SLC2A5, SLITRK6, SMPDL3B, SPTB, SSTR1, ST6GALNAC2, ST8SIA6, STRA6, TCP11L2, TECTA, TENT5C, TGFA, TGM1, THSD1, TINAGL1, TMEM40, TMEM71, TNFAIP2, TNFAIP6, TNFRSF1B, TNXB, TOP2A, TPTEP2-CSNK1E, TRIM29, TRIM6, TSPAN12, TUBA4A, TXK, UBE2C, UNC5CL, ZNF114, ZNF165

Column: 41598_2025_87895_MOESM2_ESM.xlsx-Table02-Unnamed_8
Genes (159): ADAMTS6, ADAMTSL1, AFAP1, AFF3, APBB2, ASAP1, ASPNAT, ATXN1, BDNF, BICC1, BMP6, BNC2, C3AR1, CABLES1, CAMK1D, CAMK2D, CCDC78, CCDC85A, CCL2, CCNE1, CCNE2, CDCA7, CDKAL1, CEMIP, CHSY3, CRIM1, DAPK1, DDAH1, DHRS13, DLC1, DPF3, DPYD, EFHC1, EFNA5, EPHA5, EXT1, EXTL1, FAM111B, FAM149A, FAM86B1, FBXL7, FJX1, FNDC3B, FOXS1, FRMD4A, FRMD5, FRMPD4, GALNT10, GDF1, GDF6, GLIS3, GPC6, GPR68, GREM2, GRIK2, H1-5, HAND2, HIC1, HS3ST3A1, HS3ST3B1, IL21R, IMMP2L, INSYN2A, JARID2, KCNH1, KCNMA1, KCNQ5, KIF26B, KIRREL3, KLHL3, LBH, LDB3, LPAR1, LPP, LRIG1, MAGI1, MAGI2, MAMDC4, MAML2, MARCHF1, MCC, MCIDAS, MCM6, MRM1, MYB, MYC, MYH11, MYO1E, NAALADL2, NALF1, NAV1, NCKAP5, NKX3-2, NLGN1, NME3, NPAS4, NPR3, NRP1, NRP2, NRXN3, OXTR, PAPPA, PARD3B, PCDH7, PCDHB11, PCDHB2, PDE1C, PDGFC, PDGFRA, PDLIM5, PIK3IP1, PLCB1, PLXNA4, PRKCA, PRR16, PTPRK, RAD51B, RAPGEF4, RARB, RASL10B, RASL11A, RBMS1, RBMS3, RCCD1, RNF125, RNF227, ROR1, RTL9, SDF2L1, SERPINE1, SFXN2, SH3BP4, SIPA1L1, SLC14A1, SLC4A4, SMAD3, SMYD3, SUPT3H, SVIL, SYT1, TEDC2, TENM2, TENM4, TGFB2, TMEM178B, TMEM200B, TNFRSF11B, TNFSF4, TOR3A, TREX1, TRIO, TRPC4, UNG, WNT11, WNT5B, ZFPM2, ZMIZ1, ZNF280B, ZNF396

Column: 41598_2025_87895_MOESM4_ESM.xlsx-Table04-Unnamed_1
Genes (26): AURKA, CABLES1, CCNE1, CCNE2, CDC20, CDC25B, FBXL7, H2AC6, H2BC11, H2BC4, H2BC5, H2BC6, H3C6, H4C14, HMMR, KIF20A, KIF2C, MCM6, MYC, NDC80, NEK2, PRKCA, SGO2, TOP2A, TUBA4A, UBE2C

Column: 41598_2025_87895_MOESM4_ESM.xlsx-Table04-Unnamed_4
Genes (81): AGTR1, AREG, BDNF, C3, C3AR1, CAMK2D, CCL2, CCNE1, CCRL2, CDC20, CGN, CHRM4, CRABP2, CXCL1, CXCL2, CXCL3, CXCL8, DKK1, DLC1, DUSP10, F2RL1, FLRT2, GIPR, GNAO1, GPR68, GREM2, H2AC6, H2BC11, H2BC4, H2BC5, H2BC6, H3C6, H4C14, ID2, IL6R, KDR, KIF2C, KLC3, KPNA2, LPAR1, LRIG1, MAML2, MYB, MYC, MYH11, MYLIP, NDC80, NEURL1, NEURL1B, NGFR, NRG2, NRP1, NRP2, OXTR, PAK6, PARD6B, PCDH7, PDE1C, PDGFRA, PGF, PLCB1, PRDM1, PRKCA, PRKG2, PTPRK, RAPGEF4, RARB, RGS2, ROR1, RRAD, SERPINE1, SGO2, SMAD3, SPTB, SSTR1, TGFA, TGFB2, TRIO, TUBA4A, WNT11, WNT5B
